Source: Rummagene, which extracts columns of genes from supplementary tables. Genes are given as human symbols even where the study used another organism, and not in the table's order.

Genes (18): ACTB CALM1 CREBBP CSNK2A1 EP300 FYN JUN LCK MAPK1 MAPK3 PIK3R1 PRKACA PRKCA PRKCD RELA SRC TP53 VIM
Column: pone.0023293.s001.xlsx-ENV-Hub_Symbol
Caption: statistical significance. More detail on each motif shown in the figure is available in **Table S1**  List of motifs defining hotspots per HIV protein. This file is a nine-tab Excel spread sheet containing motifs shared by HIV proteins and some of the neighbors of HIV protein targeted hub proteins. Each tab lists motifs for an HIV protein with its corresponding details. Headings Hub ID and Hub Symbol represent the Entrez ID and gene symbol of the hub protein to which the motif belongs. Pattern is the regular expression of the motif. Info Content is the information content of the motif pattern. The p value is computed by statistical enrichment of the motif among neighbors of the hub protein in comparison to HPRD proteins. The number of neighbors of a hub protein and the neighbors on which the motif is present are shown with the symbols # of H2s and H2s w/Motif, respectively. Start and End headings refer to the start and end positions of the motif on the corresponding HIV protein sequence, calculated based on the most common positions observed on the HIV protein sequences.(XLSX)  Click here for additional data file

Genes (7): ACTB CALM1 CSNK2A1 MAPK1 MAPK3 PRKACA PRKCA
Column: pone.0023293.s001.xlsx-GAG-Hub_Symbol

Genes (7): CALM1 FYN LCK MAPK1 PIK3R1 PRKACA SRC
Column: pone.0023293.s001.xlsx-NEF-Hub_Symbol

Genes (6): ACTB CALM1 CSNK2A1 PRKCA PRKCD VIM
Column: pone.0023293.s001.xlsx-POL-Hub_Symbol

Genes (7): CREBBP EP300 JUN MAPK1 PRKCA PRKCD RELA
Column: pone.0023293.s001.xlsx-TAT-Hub_Symbol

Paper: PMC3156123
